Paper: PMC11696812
Gene lists read by software from the paper's tables and supplementary files (Rummagene). Names were converted to human gene symbols, whatever the organism studied; row order is not kept.

Column: 41467_2024_55583_MOESM5_ESM.xlsx-Sheet1-Gene_id; 41467_2024_55583_MOESM5_ESM.xlsx-Sheet1-Gene_name; 41467_2024_55583_MOESM10_ESM.xlsx-Sup_Fig_2-Supplementary_Figure_2_Benchmarking_of_a_293-gene_list_for_molecular_subtyping
Genes (219): CXCL14 PI3 PRR15 CA12 SLC4A8 CPA4 CLCA2 MMP7 ADGRG6 ARHGEF38 MIEN1 CSAG1 HMGCS2 TRPV6 SOX11 EVL GSDMB NEUROD2 PSCA NR2E3 ORM1 A2ML1 SPEM3 AZGP1 CDCA7 AQP3 IRS4 S100A9 SLC16A6 INPP5J PCGF2 TFF3 HPGD SLC39A6 UGT1A4 NAT1 FUT3 RERG ZBTB16 ATP13A4 CBX2 SCUBE2 KCNG1 PCSK6 NXNL2 ERBB2 PSAT1 DSC3 LCN2 PGAP3 SULT1C3 CNTNAP2 TTLL6 ANKRD30A CASP14 CCDC74B CDK12 SOX10 SPRR1B LBP BPIFB6 SLC7A8 ELN ABCC11 MYBPC1 MAGEA12 CMYA5 GRB7 KRT19 CCDC74A SLPI XBP1 GFRA1 TMPRSS4 TCAP SUSD3 ROPN1 SPRR1A KRT16 CAPN13 AGR3 ALOX15B FOXA1 MARCO DNALI1 ORM2 ANXA9 C5AR2 LRRC26 TDRD12 ADGRV1 ELAPOR1 PGR FOXC1 CXCL17 AFF3 FSIP1 ALDH3B2 MED1 CEACAM6 SPDEF MAB21L4 LY6D TFF1 KRT83 ROPN1B COL11A1 ABCC12 IVL JCHAIN S100A7 CLU MPV17L IL6ST KCNK5 LTF LONRF2 GATA3 GREB1 VGLL1 DNAJC12 PARD6B CCL28 PNMT ABCC3 FGF2 IDO1 MKRN3 AKR1C2 SACK1D FBN2 ACADSB MAGEA3 UGT2B11 BCL2 FDCSP AKR1B15 FGFR2 GLYATL2 DHRS2 S100B UGT2B28 STAC2 CFAP91 CISD3 SERHL2 PPP1R1B CALML5 F7 ZNF703 PIGR HSD17B2 MUCL1 ONECUT2 PAX9 KLHDC7B S100A8 CT83 ABAT ATP13A5 INAVA PPP1R14C CCDC170 S100A7A ZNF552 ART3 STX19 MMP12 DCPH1 TSPAN16 MISP ARSG PIP TMC5 ERBB4 DEGS2 TMEM45B GREP1 SHC4 KRT6A ABCA12 ORMDL3 APOD STC2 CRYAB SRCIN1 TMEM31 ADAMTS15 TFAP2B IYD CLSTN2 SYNM KIAA0319 MAGEA6 SFRP1 BIRC5 CAPN8 ACSM1 TTC6 CLDN8 KRT81 ZPBP2 AGR2 SPDYC DSC2 FABP7 TBC1D9 STARD3 IGF2 ESR1 REEP6 BCL11A MYBL2 IGF1R MLPH THSD4 AR MAPT CELSR1

Column: 41467_2024_55583_MOESM10_ESM.xlsx-Fig_4a-Figure_4a_Clinical_and_molecular_parameters_associated_with_discordant_risk_assignment
Genes (19): SCUBE2 CCNB1 AURKA MMP11 ESR1 PGR GSTM1 BCL2 GRB7 CD68 BAG1 ACTB CTSV BIRC5 MKI67 ERBB2 MYBL2 TFRC GAPDH

Column: 41467_2024_55583_MOESM10_ESM.xlsx-Fig_4a-Unnamed_1
Genes (62): UCHL5 ZNF385B FGF18 EXT1 RUNDC1 MMP9 CCNE2 NMU LIN9 SCUBE2 STK32B IGFBP5 EBF4 DIAPH3 SERF1A RECQL5 MTDH RFC4 ESM1 MELK DTL CDCA7 PALM2AKAP2 GSTM3 KDM7A LPCAT1 CMC2 GMPS ORC6 CENPA CDC42BPA PITRM1 RTN4RL1 RASSF7 MS4A7 AP2B1 FLT1 ADGRG6 GPR180 CCN4 DHX58 TGFB3 MCM6 ECI2 GNAZ PLAAT1 DCK BBC3 ECT2 EGLN1 SLC2A3 PRC1 QSOX2 OXCT1 MSANTD3 RAB6B NDC80 TMEM74B NUSAP1 ALDH4A1 COL4A2 TSPYL5

Column: 41467_2024_55583_MOESM10_ESM.xlsx-Fig_4a-Unnamed_2; 41467_2024_55583_MOESM10_ESM.xlsx-Sup_Fig_30-Supplementary_Figure_30_Single_cell_expression_of_genes_included_in_the_PAM50_molecular_subtyping_and_ROR-S_prognostic_classifier; 41467_2024_55583_MOESM10_ESM.xlsx-Sup_Fig_30-Unnamed_34; 41467_2024_55583_MOESM10_ESM.xlsx-Sup_Fig_30-Unnamed_45; 41467_2024_55583_MOESM10_ESM.xlsx-Sup_Fig_30-Unnamed_57; and 1 more
Genes (50): MDM2 MMP11 ANLN ERBB2 PHGDH PTTG1 ESR1 PGR BIRC5 SLC39A6 CDC6 BAG1 RRM2 FOXC1 UBE2C MIA NUF2 CCNB1 MAPT TMEM45B KRT14 KIF2C MYBL2 SFRP1 CENPF FOXA1 MYC CXXC5 KRT17 CDH3 NAT1 CEP55 TYMS ACTR3B ORC6 EXO1 KRT5 CCNE1 NDC80 FGFR4 CDC20 MKI67 EGFR GRB7 BLVRA UBE2T BCL2 GPR160 MELK MLPH

Column: 41467_2024_55583_MOESM10_ESM.xlsx-Fig_4a-Unnamed_3
Genes (100): IFT88 UBE2N KIF15 CCT5 MCM10 PTTG1 TPX2 CENPE TPT1 DONSON GMPS RAB5IF CEP55 FEN1 DDX39A SIRT3 ESPL1 BLM KIF4A RRM2 SHMT2 KPNA2 DSCC1 CENPU SLC7A5 TUBA1C CDKN3 PLK1 NCAPH CDCA3 CDCA8 NUDT1 MCM4 SESN1 ORMDL2 CMC2 RACGAP1 MELK BUB1 NUSAP1 ZWINT CDC20 CDC25A FOXM1 TTK BIRC5 PIMREG GTSE1 CCNE2 CX3CR1 H2AZ1 HMGB3 MKI67 STARD13 MYBL2 KIFC1 FRY CCNA2 CYBRD1 HMMR KIF20A PRC1 BUB1B KIF14 CCNB1 KIF2C RNASEH2A CCNB2 POLQ AURKB LMNB1 NDC80 PIGV CDK2 EXO1 MPHOSPH8 DLGAP5 JHY CENPA MAD2L1 OIP5 UBE2C MCM2 TROAP KIF11 UBE2S SPAG5 ASPM CENPN NCAPG IFT46 WDR19 BBS1 TRIP13 TIMELESS CENPF AURKA TUBA1B LAMB2 PARPBP

Column: 41467_2024_55583_MOESM10_ESM.xlsx-Fig_8a_b_beta_est-Figure_8a_b_Development_and_validation_of_a_classifier_for_T-DM1_sensitivity
Genes (41): FLOT2 ATG9A TUBA4A FLOT1 ABCB1 SH3GL1 TUBA1A HSP90AB1 LAMP1 TUBE1 MTUS1 TUBG1 TUBG2 TUBB3 TUBB6 ATP2B2 CD274 RAB5B TUBA1C CYP3A5 TUBB SLX4 NRG1 CYP3A4 RAB5A ABCC1 CTSB CAV1 HTT GLB1 STUB1 CCNB1 TUBB2A LAMP2 GUSB TUBD1 ABCC3 CUL5 SLC46A3 ERBB2 TUBA1B

Column: 41467_2024_55583_MOESM10_ESM.xlsx-Sup_Fig_3a-Supplementary_Figure_3a_Comparison_of_molecular_subtyping_schemes_in_terms_of_survival_and_single_sample_concordance
Genes (24): CCDC170 PGAP3 IGF1R RERG CX3CR1 SCN7A MELK NTN4 FOXM1 MED13L GRB7 IGF1 COL14A1 ERBB2 HJURP MIEN1 TRPV6 PRR11 USB1 THSD4 CCNA2 SOX11 C5AR2 ESR1

Column: 41467_2024_55583_MOESM10_ESM.xlsx-Sup_Fig_3a-Unnamed_3
Genes (23): CDK6 H1-1 AGR3 ESR1 ROPN1 CREB3L2 CA12 MAML2 CCDC82 DSC2 THSD4 NCK2 GATA3 MIEN1 GRB7 FOXC1 KCTD9 PGAP3 FRMD3 ERBB2 TBC1D9 PSAT1 LPIN1

Column: 41467_2024_55583_MOESM10_ESM.xlsx-Sup_Fig_28-Supplementary_Figure_28_Single_cell_expression_of_genes_included_in_the_mFISHseq_molecular_subtyping_classifier; 41467_2024_55583_MOESM10_ESM.xlsx-Sup_Fig_28-Unnamed_34; 41467_2024_55583_MOESM10_ESM.xlsx-Sup_Fig_28-Unnamed_45; 41467_2024_55583_MOESM10_ESM.xlsx-Sup_Fig_28-Unnamed_57; 41467_2024_55583_MOESM10_ESM.xlsx-Sup_Fig_28-Unnamed_62
Genes (202): XBP1 STAC2 LBP TMEM31 TMEM45B TTLL6 ONECUT2 SLC16A6 CDK12 ATP13A5 TTC6 FBN2 TSPAN16 LRRC26 ROPN1B STARD3 KIAA0319 JCHAIN THSD4 CEACAM6 STX19 KRT6A MMP7 CLSTN2 TMC5 GSDMB PCGF2 PPP1R14C CCDC74A PIP ADGRG6 MISP ABCC11 AKR1C2 COL11A1 STC2 MMP12 CBX2 KLHDC7B TFAP2B FOXC1 CNTNAP2 DEGS2 IL6ST PSAT1 CCDC74B VGLL1 LCN2 CLCA2 F7 KRT16 CAPN13 ABAT PCSK6 HMGCS2 MIEN1 KCNG1 PI3 ADGRV1 ESR1 BCL11A CA12 APOD DNAJC12 CAPN8 CELSR1 GATA3 RERG ABCC12 SUSD3 A2ML1 ART3 TFF1 SYNM SPDEF CISD3 SLC39A6 FGFR2 MPV17L SFRP1 CLU ORM1 SLC7A8 ZNF552 BCL2 TMPRSS4 CDCA7 DNALI1 EVL LTF HPGD MARCO GLYATL2 CALML5 PAX9 ACADSB CPA4 SLC4A8 AZGP1 FOXA1 IGF1R GREB1 KRT83 INPP5J CMYA5 ACSM1 HSD17B2 SERHL2 AGR3 BIRC5 IGF2 REEP6 IYD GFRA1 ANXA9 UGT2B28 ARHGEF38 SACK1D ROPN1 S100B NEUROD2 PGR GRB7 TCAP NAT1 ABCA12 SOX11 UGT2B11 MLPH ABCC3 ELN MYBL2 TFF3 LONRF2 MAPT TRPV6 MKRN3 C5AR2 PPP1R1B S100A8 SPDYC CCL28 ERBB4 CT83 PSCA TBC1D9 ORM2 IRS4 DHRS2 MYBPC1 SOX10 MUCL1 SLPI CRYAB NR2E3 AFF3 PIGR LY6D SRCIN1 AKR1B15 IDO1 DSC3 DCPH1 CLDN8 FUT3 AQP3 CXCL17 KRT19 CXCL14 KCNK5 AR ATP13A4 SCUBE2 ALDH3B2 AGR2 ZBTB16 TDRD12 DSC2 ALOX15B ANKRD30A FGF2 KRT81 S100A7 S100A9 FDCSP ERBB2 PRR15 PNMT PARD6B FABP7 MED1 SHC4 CCDC170 PGAP3 ARSG ADAMTS15 ORMDL3 NXNL2 IVL ZNF703 FSIP1 ZPBP2

Column: 41467_2024_55583_MOESM10_ESM.xlsx-Sup_Fig_29-Supplementary_Figure_29_Single_cell_expression_of_genes_included_in_the_AIMS_molecular_subtyping_classifier; 41467_2024_55583_MOESM10_ESM.xlsx-Sup_Fig_29-Unnamed_34; 41467_2024_55583_MOESM10_ESM.xlsx-Sup_Fig_29-Unnamed_45; 41467_2024_55583_MOESM10_ESM.xlsx-Sup_Fig_29-Unnamed_56; 41467_2024_55583_MOESM10_ESM.xlsx-Sup_Fig_29-Unnamed_61
Genes (144): CELSR1 MELK GATA3 KIF2C SYTL2 CCNB2 NPY1R TCEAL1 ACTG2 APH1B CENPA TOP2A CA12 CSRP2 SAE1 CX3CL1 NDC80 ABAT ECSIT VWF UBE2C PBK SHC2 CIRBP LDHB SLC39A6 NFIB PSMD12 FOXA1 MAPT NEK2 ANXA3 CDC20 PTTG1 CDKN3 TNFRSF21 PTN TK1 CENPU GAMT CDH3 MFAP4 TFCP2L1 CAV1 ASH2L PUM3 NQO1 MYO10 CEP55 CENPF SOBP MAD2L1 COL17A1 CDCA8 SERPINA3 STARD3 CDO1 HPN ITM2A FGFR4 NDRG2 GRB7 KRT14 MEOX1 SPDEF TTK GSTP1 EPN3 RBBP8 PLPP3 FOXC1 ID4 NAT1 ERBB2 IGF1 CSTB TSHZ2 PRC1 CNIH4 UBE2E3 MCM2 SCUBE2 LAMA3 TSPAN7 NEK4 GFRA1 MNAT1 FBP1 PARP1 IRS1 HSPA14 ATP2C2 RFC4 TIMELESS KIT RARRES1 PRKX CNN1 TTC12 S100A8 BCL2 LBR HOXA5 SDC1 GSN DNAJC12 CDKN1C GABRP IGBP1 TSPAN13 DCPH1 TYMS DTL SFRP1 MLPH CRYAB MAP2K4 KIF13B FA2H IGFBP6 KRT5 BCL11A CKS2 AR MMP7 EPHX2 DNALI1 PCNA FLNB ASPM KRT17 TRIM29 FMO5 LYN KYNU RACGAP1 ESR1 STC2 KRT18 LAPTM4B RRM2 ACADSB TFF3 BIRC5

Column: 41467_2024_55583_MOESM10_ESM.xlsx-Sup_Fig_31-Supplementary_Figure_31_Single_cell_expression_of_genes_included_in_the_OncotypeDX_prognostic_classifier; 41467_2024_55583_MOESM10_ESM.xlsx-Sup_Fig_31-Unnamed_34; 41467_2024_55583_MOESM10_ESM.xlsx-Sup_Fig_31-Unnamed_45; 41467_2024_55583_MOESM10_ESM.xlsx-Sup_Fig_31-Unnamed_57; 41467_2024_55583_MOESM10_ESM.xlsx-Sup_Fig_31-Unnamed_62
Genes (21): GAPDH GSTM1 BCL2 MMP11 RPLP0 ERBB2 BAG1 CCNB1 MKI67 CTSV GUSB TFRC SCUBE2 GRB7 BIRC5 ESR1 AURKA MYBL2 CD68 PGR ACTB

Column: 41467_2024_55583_MOESM10_ESM.xlsx-Sup_Fig_32-Supplementary_Figure_32_Single_cell_expression_of_genes_included_in_the_GENE70_prognostic_classifier; 41467_2024_55583_MOESM10_ESM.xlsx-Sup_Fig_32-Unnamed_34; 41467_2024_55583_MOESM10_ESM.xlsx-Sup_Fig_32-Unnamed_45; 41467_2024_55583_MOESM10_ESM.xlsx-Sup_Fig_32-Unnamed_57; 41467_2024_55583_MOESM10_ESM.xlsx-Sup_Fig_32-Unnamed_62
Genes (48): GMPS OXCT1 PITRM1 CCNE2 ADGRG6 TGFB3 DCK TSPYL5 MSANTD3 ECT2 CDC42BPA ORC6 QSOX2 GPR180 FGF18 STK32B RUNDC1 BBC3 EXT1 GNAZ CDCA7 COL4A2 GSTM3 PRC1 LPCAT1 IGFBP5 MMP9 ZNF385B MCM6 AP2B1 UCHL5 MTDH RFC4 DTL RTN4RL1 RAB6B DIAPH3 NDC80 NMU ECI2 MELK SLC2A3 NUSAP1 SCUBE2 DHX58 ALDH4A1 CENPA MS4A7

Column: 41467_2024_55583_MOESM10_ESM.xlsx-Sup_Fig_33-Supplementary_Figure_33_Single_cell_expression_of_genes_included_in_the_GGI_prognostic_classifier; 41467_2024_55583_MOESM10_ESM.xlsx-Sup_Fig_33-Unnamed_34; 41467_2024_55583_MOESM10_ESM.xlsx-Sup_Fig_33-Unnamed_45; 41467_2024_55583_MOESM10_ESM.xlsx-Sup_Fig_33-Unnamed_57; 41467_2024_55583_MOESM10_ESM.xlsx-Sup_Fig_33-Unnamed_62
Genes (98): NUDT1 CDCA3 CDK2 AURKA SPAG5 CDKN3 TTK ESPL1 FOXM1 MELK SESN1 DDX39A MKI67 FRY IFT46 KIF4A IFT88 CYBRD1 LMNB1 AURKB BIRC5 CCNB1 CENPA CENPU RRM2 CENPN KIF15 SHMT2 PTTG1 CDC25A NUSAP1 CEP55 SLC7A5 PRC1 HMMR CDCA8 OIP5 MPHOSPH8 GMPS TROAP MAD2L1 PARPBP TPX2 RNASEH2A DONSON CENPF KIF14 CCNA2 WDR19 STARD13 CDC20 TPT1 DLGAP5 MYBL2 UBE2C CCNE2 BUB1 KPNA2 TIMELESS CENPE HJURP KIFC1 PLK1 NCAPH BBS1 LAMB2 UBE2N EXO1 DSCC1 KIF11 NDC80 KIF20A TUBA1B CCNB2 RACGAP1 ZWINT SIRT3 FEN1 TUBA1C MCM2 BUB1B MCM4 GTSE1 CDK1 BLM UBE2S PIGV MCM10 CX3CR1 HMGB3 ORMDL2 KIF2C POLQ TRIP13 CCT5 ASPM CFAP69 NCAPG

Column: 41467_2024_55583_MOESM10_ESM.xlsx-Sup_Fig_34-Supplementary_Figure_34_Expression_landscape_of_genes_and_gene_signatures_related_to_antibody_drug-conjugate_ADC_-related_pathways
Genes (68): ROR1 FOLH1 ERBB2 TUBB2A TUBB4B SLC19A1 CCNB1 ERBB3 TUBG1 ABCB1 RAB5B CEACAM5 CYP3A4 CD274 ABCC1 LAMP2 HSP90AB1 TUBD1 CYP3A5 CTSB TUBG2 TUBB3 TACSTD2 SLC39A6 RAB5A STING1 FLOT1 SLC29A1 SLX4 TUBA4A MSLN TOP1 ERCC1 RAD51 NRG1 TUBB6 NECTIN4 VEGFA GUSB LY75 CCR2 CUL5 SH3GL1 TUBA1C MET FOLR1 HTT CD276 LAMP1 TUBE1 TUBA1B CAV1 GLB1 ATG9A STUB1 TPBG ABCC3 TUBB F3 FLOT2 TUBA1A VTCN1 ATP2B2 SLC46A3 ROR2 UGT1A1 MTUS1 PROM1
